Gene lists read by software from the paper's tables and supplementary files (Rummagene). Names were converted to human gene symbols, whatever the organism studied; row order is not kept.

Genes (7): CCL5 CCL11 CCL17 IL27 CXCL10 IL6 CCL3
Column: fimmu-12-630934.nxml--Unnamed_0
Caption: detected in the serum levels of IL-6, CCL5, and CXCL10 among the analyzed groups (**Table 4**)  Serum levels of IL-6, IL-27, CCL3, CCL5, CXCL10, CCL11, and CCL17 in patients with different parasitic infection profiles living in the rural community of Brejo do Amparo, Januária, Minas Gerais, BrazilIL-6IL-27CCL3CCL5CXCL10CCL11CCL17

Paper: PMC7990892
